Paper: PMC9235029
Gene lists read by software from the paper's tables and supplementary files (Rummagene). Names were converted to human gene symbols, whatever the organism studied; row order is not kept.

Column: Table1.XLSX-Table_S1-Differentially_Expressed_Genes_S2_vs_S1
Caption: Click here for additional data file
Genes (25): BIRC5, CALM2, CDK1, CDKN3, CENPF, DBI, DIO2, GPRC5A, H3-3B, H4C3, HMGB1, HMGB2, KIF23, KRT20, NUSAP1, PLP2, RRM2, SMC4, SPC24, STMN1, TOP2A, TUBA1B, TUBB, TUBB4B, UBE2C
